Paper: PMC10661353
Source: Rummagene, which extracts columns of genes from supplementary tables. Genes are given as human symbols even where the study used another organism, and not in the table's order.

Column: MCO2-4-e418.nxml--Target
Caption: well as therapeutic targets in the case of fatal infection, as shown in Table **1**  Potential inhibitors and their impact on sepsis in preclinical studiesHMGB1NLRP3ALKCASP1/4/5/11CASP8PLCG1STING1AGERALOX5GSDMDER stressJAK1, JAK2JAK1, JAK2, JAK3NETs
Genes (9): AGER, ALK, ALOX5, CASP8, GSDMD, HMGB1, NLRP3, PLCG1, STING1
